Gene lists read by software from the paper's tables and supplementary files (Rummagene). Names were converted to human gene symbols, whatever the organism studied; row order is not kept.

Genes (128): MSH2, VPS4B, KDM5B, TNRC6B, ATP10D, KDM5A, SLC33A1, SLC8B1, RAB33B, CSNK1G1, RFXAP, C5orf24, GMCL1, KIAA0040, STAT3, SRCAP, FUS, RNPC3, NBPF20, KRIT1, ARID4A, SLC35F5, TMEM185A, NBPF10, PUS7L, KIF9, LUC7L3, NAA16, RBM39, KLHL24, TRAF6, SPTLC2, GIMAP7, CCSER1, BCL11A, SYT5, UBXN11, PDCD5, SAFB2, RPL23, CDC40, NCBP3, JMJD1C, RXRA, PPIL4, EEIG1, UBE2N, RBM25, SLFN5, ABCD4, NUCKS1, APLP2, BTAF1, LTN1, MSI2, SEC63, AKAP13, DNAJC7, BICD2, GAPVD1, ACTR2, SUB1, INSIG2, NBPF14, HYPK, NAA15, DCAF8, SF3B1, GUK1, SHPRH, WDR48, MRPS24, ZNF33A, WASL, PPP1R2, BRD10, MAP9, C6orf89, DPYD, HNRNPA3, ZNF75A, FAM217B, VHL, EML4, MRPL37, DNAJC27, ZNF562, NUMB, LMNA, ROCK1, MGA, FNBP4, LIME1, SNAPC3, NAP1L1, PIAS2, ITM2B, S100A10, UBQLN2, RASA1, GIGYF2, DDX24, USO1, HNRNPA2B1, TMF1, YBEY, MORN2, CEPT1, MGAT5, HIGD2A, RGPD2, UVRAG, XRN2, USP1, ZCCHC7, ATF6, STK4, MTPN, TNPO1, ADD3, CHD2, COQ2, GPR15, CD9, REL, STX17, RUNX1, SRSF11
Column: 41514_2024_185_MOESM14_ESM.xlsx-B_memory-name

Genes (466): TMEM50A, GIMAP4, GPATCH11, SF3B1, CD247, STK38, LEPROT, CNOT8, G3BP1, RABGAP1L, WSB1, FAM111A, PLEKHB2, LCK, SSB, ARHGEF6, BTNL9, RPL7L1, KNOP1, MTF1, CDKN2AIP, SMPD3, RPL29, LENG8, GIMAP1, SRSF1, STX3, RERE, TCF4, SNAPC5, UBE2K, RPS9, MAT2B, SRSF11, RHOQ, CDK12, FRY, AKIRIN1, KPNA3, FUS, BIRC6, RBM14, NAP1L1, SIVA1, SRP54, CDK6, SFT2D2, ANKZF1, AFF2, CD96, HNRNPA2B1, CHD6, SMNDC1, LAPTM4A, ADD3, UHMK1, DNAJC1, NR3C1, RBM39, CCDC112, LIPA, MIER1, YBEY, RPL7A, IPO8, TNRC6B, HEATR3, ABCF1, AXIN2, ATP2B4, IFNAR1, FCHSD2, SLC25A36, CNOT4, STK26, HERC2, TUBA1A, H4C5, TTC14, USP45, TMEM219, PDCL, SLC16A7, NIPA2, FHIP1B, POLR3E, DGKD, SRRM1, MRPL42, ISG20L2, ZNF75A, NUCKS1, ST3GAL1, AP3M2, ELMOD2, AVL9, RAD21, DSTYK, DEK, KPNA6, LARP1, RSRC2, BRD10, BAZ1B, CDK8, KIN, ASH1L, MRFAP1L1, FLI1, CDC42, AVIL, TMX4, KPNB1, ARHGAP30, ACTR2, SPTLC2, PPP3CA, UVRAG, ZNF615, BUB3, ELF1, EIF3A, SPAG9, RPLP0, RNASEH1, ABLIM1, TMEM185A, WDR44, PRRC2C, NCBP3, IFT70A, PPP2R3C, GIMAP6, PRPF38B, ZBTB43, TRIM28, UBR1, STK17B, FKBP7, TAF1A, PGGT1B, CCDC141, C2orf68, RAF1, NFAT5, DST, KLF6, ME2, MYADM, TTC13, BAZ2B, UBQLN1, CANX, ELP2, SENP2, ZNF609, ALDH3B1, NUP58, TIA1, CHMP1B, IFNAR2, B3GALT2, TSPAN14, UBE4A, LIMS2, NPIPB4, ANP32A, SUPT20H, PSMA4, FAM193A, UBLCP1, DCAF10, GIMAP7, VPS4B, SERINC1, SNAPC1, TTL, TAX1BP1, AAGAB, TAF15, ZC3H18, SOCS4, SLC25A37, FAR1, ANKHD1, HSP90AA1, ARFIP1, BICD2, ACTR3, TASL, SCFD1, IDS, EEF1B2, LNPEP, RFK, NACA, ZNF644, NCKAP1L, APOBEC3D, RPL5, BNIP2, USF2, HNRNPA3, SPTBN1, MYO7B, RBM25, SMARCA5, TAF1, LEMD3, C16orf54, TCHP, HS2ST1, FAAH, DCAF8, TCTN3, STAT6, RPL14, AP1G1, GOPC, TAF1D, GRSF1, USP51, IDH1, SOX4, PLA2G12A, SAT1, ASPH, ATF1, EZH1, SRBD1, SCAI, KDM5A, LMO4, CREB1, PSMC6, MDM4, BZW1, RASA1, PSMD1, RNF125, ZNF607, SUGCT, CDKL3, RBBP5, PSMA8, MACF1, MANBA, RSF1, PPIAL4G, DYNC2I1, TERF2IP, PTPRE, HIGD2A, CDHR3, DYNLL1, EHBP1, RALGAPA1, RIOK3, RBM38, SERTAD2, MPHOSPH9, UPF2, ANAPC4, PRKCH, CHD4, HPS5, CDK5RAP1, IL21R, FGFR1OP2, DNMT3A, MYCBP2, RAB10, TCF25, SPTY2D1, XRN2, UBE2J1, CARM1, C5orf24, DIS3L2, RPIA, NBPF20, RTN4, GON4L, PCTP, RAP2B, OXNAD1, RAB7A, JUN, PUS7L, HNRNPR, CEPT1, CSNK1A1, CASP8, MPHOSPH8, MTR, DICER1, XRN1, SLC35B4, MRPS10, FNBP4, PMS1, ROCK1, TGS1, WDR33, TMEM33, KAT2B, RNF111, PPP2R5E, HELZ, MSL3, HACE1, TSNAX, INTS9, MDM2, CAPZA1, LUC7L2, RPL8, SLC35F5, NOMO2, UBAC2, RAP1B, ATAD2B, JMJD1C, PGM2L1, LDAF1, CDC40, SLC38A9, KIF9, AASDHPPT, SETX, IFT74, LRRC47, BBX, NASP, ZMAT1, GFPT1, TANGO2, PBDC1, MSI2, ATP6V1A, CSNK1G1, MTPN, TIPRL, RC3H2, VPS35, ABHD14B, IFT57, DCAF13, MIS18A, LCP1, STAG3, SCAF11, NEIL1, RBM6, CLEC4C, NBPF10, HMGXB4, CHIC2, EMSY, RNPC3, HELQ, LILRA1, CHD9, VCP, ANKH, RHOT1, CLEC2D, SHPRH, RBL2, RAB3GAP1, RNF20, COG1, MR1, CALCOCO1, RPAP3, KCNK6, SHOC2, SREK1, RPL23, ZMYND11, BAZ1A, SPN, TAF7, PTBP3, ZMYM2, UBXN4, ANKAR, DNASE1L3, NAPEPLD, PAK2, NAP1L4, MFSD11, NUMA1, CAAP1, SAMHD1, SUSD6, RPL19, PPP4R3B, CCDC82, STX12, BRD2, EIF3G, PPP1R2, GMEB1, LUC7L3, IWS1, VPS41, U2SURP, SIKE1, WDR43, PDCD10, SH3KBP1, CDK19, UACA, CD164, SON, GOSR1, CCDC28A, KIF3B, TFAM, WDR48, DDX21, HMGCR, STX16, NLRP12, KIAA0040, APLP2, ARPC4, DR1, PIK3C3, WDR82, SENP7, MIS18BP1, CYB561A3, OSTM1, EML4, RPS3, RSRC1, PPP1CB, SLA, FAM133B, F11R, RPF1, AIFM3, RASSF5, KIAA0319L, DNAJC7, CHD2, CLIP1, RSRP1, SSBP3, PCMTD1, MAU2, ABCC10, THUMPD1, LARS1, OSTC, PIKFYVE, PFDN6, GIGYF2, KIF5B, SMC5, IQGAP1, ZKSCAN1, TXNRD1, DAPP1
Column: 41514_2024_185_MOESM14_ESM.xlsx-B_naive-name

Genes (55): RPS3, SF3B1, LUC7L3, RPL6, RWDD2B, RPL5, ZFC3H1, RAB2A, CHURC1, ARID5A, TRAF2, FUS, ABHD14B, DEF6, ZNF512, EVI5L, NACA, ELMO1, HNRNPA2B1, SNX14, ARPC4, PRMT2, ACTB, ATP13A1, RPL23A, TXNRD1, TMBIM4, RPL14, YTHDC1, RPL29, RBM39, VPS36, VPS26A, EEF1D, ARPC5, RPL19, RSRP1, CASP8, BTF3, RPL24, ITFG1, SON, RPLP0, THAP2, SRSF11, TPT1, CNOT8, ZNF81, TTC14, RGS17, YIPF4, RPL7A, ACTR3, SSB, RPL17
Column: 41514_2024_185_MOESM14_ESM.xlsx-CD4_CTL-name

Genes (641): MTR, NUFIP2, GPATCH2, IDS, CHCHD5, ZC3H11A, IBTK, SLC48A1, SATB1, ELMOD2, RBM14, UBLCP1, ILF3, CEPT1, STAT3, NUP58, LTN1, EZH1, UBXN4, STAG2, CDYL, FAM8A1, DRC8, NASP, HPS5, SLC12A6, OFD1, FNBP4, NEK1, RRP1B, TAF15, TFB1M, MTPN, ARPC5, CAPZA1, HOOK3, DDX24, CEP68, NUDT19, CHMP1B, TSPYL2, PSMB8, SCAF11, NBPF10, DUSP1, ZNF596, CACUL1, CCDC82, LMBR1, RPL23, RALA, CCNH, DDX21, ZNF831, NUCB2, ZNF830, SYNRG, ALDH3A2, ANP32E, RB1CC1, TMEM245, LPIN2, SUPT16H, TARDBP, UBE3A, PSMD2, RANBP6, PHACTR4, CCDC144A, ANKRD31, LARS1, SPTBN1, CD3G, PRRC2C, ADD3, DCAF8, INTS8, ACAP2, PBRM1, GTF3C6, MYADM, DHX36, SLC35A1, PCMTD1, ATXN7L3B, ZNF346, SERINC1, PSIP1, TMEM164, SCRN3, SMARCA5, CBL, COQ7, CLEC2D, RFT1, FAR1, PAWR, YTHDC2, ZNF785, GPALPP1, RALGAPA1, NR4A2, UPF2, TAX1BP1, INSIG2, ELMO1, CLASP2, ERCC6L2, UBXN11, SRP54, STK26, KCNQ5, G3BP1, CEP170, ARMCX1, PPP1CB, NDFIP1, LRRC24, YARS2, RPS6KB1, SWAP70, TERF1, KLHL24, N4BP1, NR3C1, UHMK1, EIF3A, THOC2, HINT2, EDEM3, ACTR3, JMJD1C, ST3GAL1, HSPH1, TXN, AFF4, SLC26A2, WDR86, RAB14, SLA, ARHGEF40, EPHA4, TNFAIP3, CEP78, KIFAP3, VPS41, CREBRF, CD2AP, RECQL, ZNF566, UHRF2, IPO11, TCF25, NAA15, SMG6, H4C1, ZMYM5, FLOT1, IRF2BP2, PUM1, UBXN7, RORA, GAPVD1, PPP3CA, CHD6, CPNE3, RBM48, VMA12, HDAC1, OXSR1, DDX17, NUDCD1, HNRNPA2B1, GXYLT1, KIAA0586, CELF2, RSBN1, JRKL, GLUD1, GALC, PRKACB, TRIP11, THUMPD1, DOCK8, MGA, BAZ1B, HSD17B12, C16orf54, SLC38A1, CDC42, RPL14, ZNF827, PRPF8, MYLIP, NAP1L1, CALU, ZFC3H1, PRKDC, UBR5, TUBA1A, OTUD3, TSPAN14, PTPN11, SCAMP1, CAMK2G, CHD2, RUNX1, WDPCP, VPS26A, MDM4, TRIM56, EXOC1, LRRC58, CNOT4, LCN2, GLG1, SENP7, SHOC2, HEATR1, DYNC2I1, MED22, SRSF11, UBQLN1, DDI2, ABCF1, ARHGAP30, RNPEPL1, TRIP12, TERF2IP, CHORDC1, TAF7, SREK1, RASA2, HIBCH, NFKBIZ, ARHGEF7, SNX13, CCR9, DNMT1, SLC30A5, PSMA4, CUL5, BRWD1, PLP2, NPDC1, RBBP4, HSP90AA1, ZBTB11, EOGT, SON, SYNCRIP, H2BC15, HSP90B1, DIS3L2, UBQLN2, N4BP2L2, GOLGA4, PWWP2A, CASP10, SNIP1, IVNS1ABP, TRA2A, GPRASP1, ZFYVE9, USP33, SDR42E2, TMF1, MYCBP2, PNOC, TMEM168, NKTR, PLEKHB2, ZFAND4, RTN4, DYNC1H1, ANKRD36C, USP47, KDM5A, INPP5D, NDE1, RUFY2, PRKCI, LDOC1, GABPB2, SLAIN2, FAM13B, REV3L, BTAF1, ARFGEF2, TMEM170A, HIGD2A, DYM, DDX46, IL6ST, ANP32A, DYNLT2, ZNF292, AKAP13, PSMC6, ELF1, KRIT1, ACTN1, SMARCC2, LRCH1, YTHDC1, TRIM37, PPP1R2, H4C16, CCNT1, FNDC3A, RC3H1, GAPDH, REL, GMCL1, MANBA, NSD1, PHOSPHO2, ZNF644, TGS1, RAB3GAP1, IPCEF1, KRAS, KMT2C, TMED4, HSPA1B, ZNF10, AKIRIN1, KDM4C, ATM, DIP2B, STX16, KMT2A, CHP1, H4C3, RNF7, C5orf24, KIF9, GPATCH8, TCTN3, NFAT5, RSRP1, SLC39A10, CDK6, USP48, MED13L, CASP8AP2, ZNHIT6, NOL10, PRRC1, FBXL4, DYNC1LI2, AGO3, H2BC5, AAK1, BCL10, FSIP2, FRYL, NFKBIB, SLC16A7, IFRD1, UBE2K, TMEM181, CHD4, GINS4, RAP2B, RSF1, NFATC2IP, ZMYND8, TTC33, TAF1, DIDO1, HEXIM1, SENP1, DNAJC3, ZRANB2, MSANTD2, GON4L, MSL3, HS2ST1, ITGA4, HNRNPA3, TPP2, LUC7L2, EPS8, HBS1L, SERTAD2, TMEM67, RDX, TNRC6B, EEA1, WSB1, RIOK1, RBM39, CCNT2, SMG1, SRRM1, VPS36, ARF4, PDCD6IP, CDK12, ME2, RAD21, RLF, SETD6, MEF2A, LSM14A, MAN2B1, ATXN3, TNFRSF10A, UBE2R2, RNF115, FAM120B, FOXP1, UBR1, ANKRD13C, GOSR1, TAF4B, SNX27, ASTE1, TNIK, EML4, POLA2, PPP1R15A, BBX, TAF13, TRIM5, HACD3, NEK9, H4C5, EP400, KLF6, ACTR2, BCL11B, UTP23, TTBK2, STK4, ARHGAP25, NEMF, TAF1B, CSPP1, TCP11L2, MDN1, HELB, EPB41L2, SC5D, KAT6A, VHL, LSG1, CEP63, PPP2R2A, TAF3, RBM38, SEC63, EFR3A, PTGER2, NAPEPLD, KPNA6, RAF1, PPP2R5C, PPM1D, RABGAP1, ZFHX3, HCFC1R1, LETM2, DENND1B, SECISBP2, ANKHD1, ARFIP1, TTPAL, KDM2A, CRNKL1, H2AC20, RPS6KA5, RPAP2, CANX, ZNF764, CARF, DNM1L, HNRNPU, RSPRY1, WDR36, VCP, RPS6KC1, ANKRD36, ZNF439, TTC14, AGO1, POGZ, PGM2L1, ARL6IP1, ARID4A, ITM2B, CD46, ANKRD26, DIP2A, KNOP1, EAPP, CSNK1G1, PHF20L1, DICER1, NUCKS1, TSGA10, PDE7B, POLD3, LMAN1, DPM3, ZBTB43, TGOLN2, PXMP4, RNMT, AVL9, CRY1, MCCC2, SHPRH, PRMT2, TIMM10B, KLHL6, EIF2B3, ROCK1, PAPOLA, TBC1D23, SLC4A7, SEL1L, TAF1D, UBE2H, PTPRC, SAMD9, VPS4B, SSBP2, ARMCX3, CAPN7, SLC25A36, RTF1, C2CD2, WIPI2, IFT70A, ZFYVE16, STX17, CDC16, MON2, PFDN6, PLAC8, PPP4R3B, IFT80, JUN, APLP2, NCOA2, MED1, WAPL, AP3B1, CDC40, KLHL8, FUS, LNPEP, CLMP, GLOD4, LUC7L3, FOSB, SMARCA4, MLLT3, IPO9, RPL19, ARID4B, XRN2, YME1L1, RBL2, EPC1, SYT5, ITPR2, B4GALT1, ATXN2, SMCR8, NOC3L, ATP2B1, RPLP0, TGFBR2, IRAK4, SMYD4, APPBP2, PRPF38B, NAA16, PAK2, SETDB1, MAPRE2, GNPDA2, CSNK2A1, ASXL2, MRPL34, SLFN5, ZMAT1, HSP90AB1, KTN1, RBM25, SNAPC3, CRLF3, CWC25, FKTN, ASH1L, TRIM59, NOM1, CDK5RAP2, PPIAL4G, DDX18, RNPC3, SLC25A16, LAPTM4A, TNPO1, TRNT1, ZBTB40, UVRAG, PRR12, SNRK, HIPK2, ATL2, DNAJC16, TOPORS, BLTP2, MRPL42, HNRNPR, DGKD, GDAP2, H2BC26, SEC22B, PCF11, LEMD3, JAK1, SF3B1, SH3BGRL3, ATAD1, LONP2, CD70, EPM2AIP1, UBA6, RAB2A, NINJ2, ESCO1, BZW1, SMCHD1, PPP2CA, SPG7, KLHL28
Column: 41514_2024_185_MOESM14_ESM.xlsx-CD4_Tcm-name

Genes (1157): SLC33A1, KRIT1, RBM43, DENND1A, MED17, SFXN4, ZSCAN18, GTF2I, SPPL2A, ENTPD4, VHL, KLHL8, HOOK1, MYADM, RBM39, HNRNPR, VPS53, MFSD11, PISD, HNRNPU, SYNRG, KLF6, ARMCX3, TRANK1, SLC25A37, SLC35A3, PAPOLA, LRRC57, PTBP3, COQ7, AGGF1, ARMC8, CLIC4, DYM, SP4, SLC43A3, H2AC15, BLTP3B, SLC7A6OS, CRLF3, DICER1, AUTS2, MDN1, PDSS2, CUX1, IFRD1, ELMOD2, RPS6KB1, CASP2, GNAI3, PLCXD2, C2orf68, TAS2R14, LOC102724594, ERLIN1, PPM1K, ATP6AP2, TTC14, SLAIN2, RSBN1, NBPF10, RECQL, NFKB2, XRCC5, RIOK1, TMX4, KPNA1, CLIP1, CELF1, KDM6A, UBE2E1, CNOT4, TANGO6, SNIP1, PEX26, TAF1, JAKMIP1, APPBP2, CHRNA1, LBH, TMEM219, RAB14, SRRM1, GIGYF2, CPSF2, ITPR1, MTF2, LONP2, BRD10, ACER3, CDKN2A, ANKHD1, PYGL, LTBR, CEACAM21, VPS50, PRP4K, PSME4, CAMK2G, HOOK3, C1RL, RAP2B, GSK3B, CAPN7, LILRA1, CHIC1, EP400, PREP, DNAJC3, ANKH, AHCTF1, ZNF529, ERCC6L2, PLEKHB2, NCOA2, ATP9B, ABCE1, ABCF1, RTN4, NBPF20, CLCN3, KIDINS220, SNAPC1, TBC1D22A, ORAI2, RAB3GAP1, AQR, NCOA7, LPP, ARID1A, FHL3, RNF41, PCSK1N, WDR86, CCND2, PTPRC, MYH9, KANTR, CHD1, SCAMP1, TMEM117, BBX, PRPF38B, LRRFIP1, MTR, HDAC1, TGS1, INPP5F, RNMT, HSD17B12, ZNF791, REV3L, SAT1, ZNF83, TCTN2, PSIP1, RFXAP, HS2ST1, SEC31A, BAG4, NCOA3, METTL16, GOLGA4, PPP2R2A, SRPRB, FBXO42, CCAR1, IPO11, PTPRE, MRPS2, HNRNPA2B1, RPA1, DESI2, UVRAG, KRABD5, GNB5, CREB1, SCAF11, TNPO1, TMEM67, FNDC3A, CCDC186, MON2, MAP3K4, ACSL3, MIER1, SERINC3, WDFY2, NAA15, AP3M2, VPS36, PDPK1, KDM5A, WDFY4, PCNA, LBR, RAD50, FEM1B, TPR, SLC7A6, DNAJC4, CREBRF, AP3M1, GOPC, CHAF1A, KPNB1, IPCEF1, ABLIM1, RPLP1, TTBK2, SASH1, CD96, LSM14A, IL6R, ROCK1, GNB4, BCL10, CUL4A, IRAK4, TTC21B, NMD3, RGP1, DYNLT2, MEOX1, LMBRD1, NCBP3, PHF20L1, RMDN2, SMYD4, CPNE3, GLUD1, IL18BP, ZNF644, EPB41L2, CDK17, DTX3, PRKCI, PNN, ARL6IP1, MDM4, YY1, RBL2, GANAB, DDX21, EIF4G1, LONRF1, IFI16, APLP2, SMNDC1, PARN, TAF15, SEC22B, EFR3A, DNAAF10, PFDN6, SYNJ1, CDC5L, CSNK2A1, NRDE2, EXOC4, SATB1, TTC5, OTUD4, HPS5, MPP1, SPCS3, GCLM, EIF3A, BAZ1B, FICD, SPICE1, HNRNPA3, CDC40, DDX24, GON4L, MTA2, PGBD4, VPS41, ZSWIM3, UBE2H, ME2, ZNF292, YIPF4, TCF25, DCUN1D1, GMCL1, MED1, RPL8, RPA2, ATP6V1D, ARF4, RHOT1, LUC7L3, UTP23, NASP, LEKR1, WDR33, USP8, PRKDC, ZNF430, DIP2B, PPP1R15A, PPAT, STYK1, GOLGA2, DNMT1, SPRTN, RHCE, HIPK2, SCAI, PTPN4, MAP9, SLC4A7, GOLGB1, OXCT1, MTHFR, ARID4A, COL9A2, KIFAP3, CDC42, SCYL2, PDE7A, ARHGEF12, BRD2, PRRC2C, CEP104, TSLIG3B, SEL1L, RPS9, FER, CSNK1G3, TAX1BP1, DDX31, TM2D3, PIGN, PPP2CA, SPN, DERL1, ZCWPW2, NFKBIZ, TRIM66, NCALD, NEFH, RNASEH1, LCOR, SF3B1, CHD6, APAF1, CD164, BRD9, PCMTD1, GALNT1, FEZ2, GRB2, SBNO1, SON, NOG, VPS45, SPEN, DTWD2, UPF3B, HK1, FUBP1, SLC16A7, CDK6, CFAP97, SNX9, ITCH, KIAA0586, CEP164, TERF2IP, FOXO3, ITM2A, SMC5, TMEM185A, MAP2K1, VPS13A, RLF, MYLIP, ZNF518B, ATP7A, PPP1R12B, RB1CC1, ARFGAP3, PRMT2, JAK1, CD47, ZBTB40, TMED4, PPM1D, CASP8AP2, AFF4, DNAI7, RIC1, RBM27, DUSP1, ERC1, PMM2, PRMT3, PSMA4, MACC1, SMG1, IFNGR1, MKLN1, INTS8, ZC3H18, IL17RA, PPP2R5E, THOC2, BAZ2B, TAF1D, KBTBD7, STX16, PUM1, ZNF652, RPLP0, ATP6V1H, OSBPL8, SNX14, SCIMP, STK26, CCDC47, CCPG1, MAPK14, C5orf24, KMT5B, TMEM170A, ELF1, CILK1, PLAGL2, EPHA4, ICE1, HACE1, LENG8, KIF13B, ZNF426, DENND6A, BRWD1, DCAF7, ZNHIT6, EXOC5, ACTR3, PIAS1, ETV3, GPATCH8, AASDHPPT, PIK3AP1, SESN2, SERTAD2, BLOC1S6, NR3C1, SMG7, DPH3, ZMYM1, SLFN5, LDAH, NMT2, CDC73, GAB1, ATAD1, EDEM3, CELF2, SQLE, BTAF1, ASB3, LETM2, PPP4R3B, APOBEC3D, CFAP96, TBC1D15, ZBTB20, CR1, MBNL2, PDCD6IP, CRY1, TRIM28, NEK1, PAQR8, YBEY, H4C3, TNRC6B, TYW1B, ARPC4, ALDH9A1, ST7L, VPS8, NPIPB5, IWS1, GAPVD1, STK4, LNPEP, ATP6V1A, C16orf54, C19orf25, SRPRA, PHIP, ZNF740, CDC16, FBXW7, MAML3, DLEU7, TAF3, POFUT3, ATXN7, TRA2A, PRKACB, HPSE, ARHGAP30, PLCG2, NRDC, PPIAL4G, H4C5, RUNX1, HGF, CAMK1D, TAF1B, ANKRD49, SIKE1, BCL11B, VPS4B, CDK19, RAB3GAP2, FAM8A1, RAB4B, CEP85L, ARID4B, TEC, FNBP4, RBM48, ACTL6A, SMIM14, TAOK3, TUBA1A, SPG7, MMS22L, RAB5A, HERC1, RNPEPL1, PUS7L, IBTK, VPS26A, KTN1, ST3GAL1, RAB11FIP1, REL, ZNF10, H2AC20, JMJD1C, ELMO1, SECISBP2, AGO3, XPR1, PPP2R5C, MSH3, AGPS, YIPF5, LIMS1, TRIP12, CUL5, PPWD1, HNRNPD, ARFGEF2, CCDC88A, JUN, SYNCRIP, KPNA6, LARS1, ZNF736, APPL1, LMAN1, HMGCS1, B4GALT1, INSIG2, LRP8, CCDC82, TPP2, DARS2, VCP, ITSN2, RAD52, PIKFYVE, ARIH1, IPO8, PDCL, WAPL, PRMT9, SSBP2, GABPB2, DCAF10, RPAP2, FBXO21, SLC3A1, HELZ, USP33, NUP214, NRIP1, VGLL4, SLC12A6, ASTE1, KCTD7, SH3KBP1, UBASH3B, NEK9, HELB, LARP4, IQGAP1, DNAJC1, ZNF800, WLS, TMEM165, FUS, TSC22D2, SMARCA5, PRKD3, SRSF1, KANSL1L, H2AC17, STK17B, NBPF14, USP48, MFSD2A, SENP6, WDR48, CASP10, FMNL3, CR2, TAF2, EMB, PPP3CA, DR1, BTK, CAMK2D, DDX52, SENP2, BRAF, LTN1, MACF1, WDR82, RORA, FAM217B, ITPR2, ERO1B, USP7, DIS3L2, PAWR, MFN1, RRP1B, SRSF4, EMC7, ZBED6, CALU, ZNHIT1, RIF1, TTLL5, NFRKB, SERINC1, RPS6KA5, ALDH3A2, MRPS10, ERAP1, GPALPP1, TMOD3, HELQ, KLHDC10, PHLDB2, CTNNB1, ESF1, CFLAR, SLC38A2, USP47, SYT5, PBRM1, TMEM71, FYCO1, ZNF565, LCMT2, HACD3, WSB1, PRPF8, OSTF1, DNPEP, ABHD5, SIPA1L1, WDFY1, TRNT1, ABCA5, RDX, DDX6, SCAF8, SIDT1, RAB10, SPG11, ACTR2, LIG3, INPP5D, DNAJC16, NLRP1, MAPRE2, PRR3, SRP54, PWWP2A, CMIP, SCAMP3, GPATCH2L, UHMK1, AKAP9, RPS10-NUDT3, ARID5A, ZNF609, SENP7, C21orf91, SLC25A13, KDM2A, AKAP10, TMEM185B, IDS, ERGIC2, PAPOLG, NAP1L1, MAP1A, TMEM106B, ARL3, COPG1, PTPN1, RAF1, PRR12, RSPH3, PPP4R2, CHST15, ARPC5, ASH1L, ZBTB11, WDR36, ANKRD28, CANX, PSMD2, SNX29, PDCD10, NPDC1, C1GALT1, BARD1, NCKAP1, RSRP1, AASDH, ANKRD36, NPEPPS, NUP153, TRAPPC6B, USP34, DDX17, ITM2B, SCML1, TMEM245, PLGLB2, CHD2, HEATR6, KLHL18, MTG1, ARL13B, NOM1, NLE1, DSCC1, CD70, ATRN, CD8B, MUC20, RBM25, UBA2, SEC63, EPC1, ZNF397, CNST, OXR1, YAF2, HEMK2, PCF11, GPR107, LRCH1, NEMF, TRIM56, FOSB, SLC2A13, TMED5, UBR5, RAB6A, EPS8, SHPRH, METTL2B, UBR4, TRIP11, ZRANB2, MORC3, CCR9, DDX46, SAFB2, ESCO1, SLC26A2, SLC39A9, BIRC5, IFT70A, HIGD2A, HOXB4, MXD1, MGA, CYP2U1, RSRC1, UBR2, IER5, DRC8, HPSE2, PEX1, TADA2A, SMC3, ANP32E, RTN3, SLC39A7, CHD4, PLCB1, RPL23, CHMP1B, RSF1, SCRN1, SPAG9, SHOC2, ATM, CCDC50, THRA, OFD1, KLHL28, TNFAIP3, FNIP1, NCKAP1L, ZC3H11A, VWA8, RSPRY1, ZCCHC8, ATP2B1, NBPF19, LDOC1, LAPTM4A, MCTP1, DHX8, ATAD2B, RFC1, NAPEPLD, FBXO3, HERC2, RNF115, EML4, FRYL, CNOT6L, C1orf162, EHMT2, TBC1D9, CCNH, DENND1B, TOPORS, TTC7A, EID2B, ZMAT1, ABO, ZFAND4, MICU2, RNF144A, SAMD9, ABHD14B, KLRC4, ZNF827, RHOQ, MID1IP1, IKZF3, ZNF302, CBL, CKAP4, RAB30, ADAP2, NFATC2IP, H4C1, RAB29, CLOCK, ADD3, CEP43, PWP1, TGFBR2, ITFG2, BLMH, NFAT5, PLAA, TERF1, ZNF224, SMCHD1, NKTR, S100Z, FTSJ3, NHLRC2, PTER, ATXN2, CTR9, MANF, TMCO1, AAK1, ACTR6, CHD7, PCSK7, CD46, DYNC1H1, SDR42E2, YTHDC1, OTUD6B, ANKRD36C, RNLS, ACLY, USP1, PTPDC1, KIF9, SOAT1, TAF5, UCP2, ARL8B, UPF2, MSMO1, ANKIB1, ZNF594, MLEC, SLA, RNPC3, SRSF11, ZC3H8, KLF12, SLC7A1, COPB1, DDX3X, HSPA1B, ATP2B4, KMT2A, PAK2, ARID2, TRIM39, TNIK, RALGAPA1, NBN, HSP90AA1, GALNT7, KATNA1, TNFSF13, DHX36, STAT3, NSD1, OTUD7B, MFAP3, LARP1B, ANKRD26, CBX5, DPP8, LRIG2, FOS, CCDC28B, GOLPH3, GLG1, NUP58, VPS35, AP3B1, PDXP, AGPAT5, SWAP70, MBTD1, SKIC3, ZFHX3, MEF2A, CD3G, TMEM168, OSBPL11, H2BC15, SUCO, WARS2, UFL1, YME1L1, NFATC2, ZNF831, ZMYM2, TOP1, SREK1, EPRS1, MANBA, LRRC47, IDH1, TIPRL, BTBD1, GOSR1, TFCP2, HEATR1, RALGAPB, ARHGEF9, LPIN2, GNL3L, ATRX, MYCBP2, ZNF577, BICD2, AKAP13, MYO9A, DDAH2, STAG2, ILF3, ZMYND8, KNOP1, TSPYL1, NUCKS1, SLC39A10, TNRC6C, RBM14, LGALS8, SRFBP1, DIP2A, SCFD1, VCL, THUMPD1, KIAA0319L, ACAP2, CLEC2D, NBPF1, RREB1, DYNC1LI2, FBXO9, ANKAR, NOC2L, PKN2, TSPAN14, GATAD1, DGKD, PDE12, TBC1D23, SLC30A5, DNAJB14, TAF7, TBC1D7, GPT2, POGZ, RTF1, TAF4B, NDFIP1, NAA35, UBXN4, LAX1, URB1, TCTN3, RBSN, EDRF1, UTRN, NSA2, ZNF576, KMT2C, TOR1AIP2, KANSL1, STX17, PGM2L1, TMEM33, DDX18, UBE4A, TRIM59, CAPZA1, KRAS, ITGA4, BOD1L1, CEP97, PDS5B, HSPH1, EP300, LETM1, PHOSPHO2, ZFYVE16, PPP1CB, DOCK8, AGO1, NFKBIB, NDE1, FBXL20, LRRC58, GTF2E1, GPR171, PUM3, UBQLN1, CLEC16A, GTF2H3, BIVM, FAF2, ETNK1, SLC25A36, EXOC1, DAAM1, SETX, CSNK1G1, IARS1, G3BP1, ARHGEF40, MPP3, USO1, DCAF8, HSP90B1, ARFIP1, RUFY2, PIBF1, MTPN, ZNF318, TNFRSF10A, TM9SF4, TARDBP, NUP155, TPK1, FHIP2A, CCDC93, RICTOR, KRI1, HDAC2, SMG6, FOXRED1, KIF3A, ZDHHC20, POU2F2, RPL19, MED23, TBC1D31, TMEM87A, SMC1A, RC3H1, BDP1, PNISR, MAP4K5, DIAPH2, KCNQ5, TOPBP1, UBQLN2, SP140L, NUP43, INTS6, KIAA0040, PLEKHA1, MRI1, BZW1, OTUD7A, PIGH, LINS1, LYST, ZFC3H1, NUS1, LEMD3, TMF1, RAP2C, AP1S3, EXOC6, TRIM5, RABGAP1, KPNA3, CLASP2, TLE4, NSUN6, UBE3A
Column: 41514_2024_185_MOESM14_ESM.xlsx-CD4_Tem-name

Paper: PMC11606963 (part 24 of 27)
